Paper: PMC6086043
Gene lists read by software from the paper's tables and supplementary files (Rummagene). Names were converted to human gene symbols, whatever the organism studied; row order is not kept.

Column: 12859_2018_2292_MOESM3_ESM.xlsx-has-miR155_knock-in-Input_genes_in_case_study_1_has-miR155_knock-in_experiment
Caption: In these experiments, we used a gene-set of repressed genes as input (Additional file **3**)  Table S2. List of genes differentially expressed used in the case studies. (XLSX 75 kb)
Genes (284): VAMP3, ETV1, DIPK1A, ASPH, HSD17B12, ELAVL2, TRIM23, IGFBP5, WBP1L, NRP2, FAM8A1, RP2, RCN2, CD96, NELL1, ABCA7, TNFSF15, ENPP1, SATB1, TM4SF18, TSHZ3, GPR137C, PDE4B, NGFR, IKBKE, ESM1, TSPAN14, PLCH1, MAB21L3, PICALM, DSG2, SPRED1, ELK3, SCAMP1, KCNK10, RAB5C, KLHL5, MSL3, UNC5A, GSG1, DCK, TMEM52, MARVELD1, RFK, SEMA3A, MRGPRX4, KIF6, CD180, ENTPD4, ANTXR2, UBXN8, GALC, IKBIP, CCL24, CDC20B, NR1D2, DET1, LMF1, SREBF2, CCDC80, LZTFL1, THSD1, SOSTDC1, RORB, SNRPN, COL13A1, SH3TC2, SAMD12, IL1RAP, ARHGAP22, RAPGEF2, TRAM1, SLC11A2, CD33, CSGALNACT1, MYB, RMI1, TET1, MYO10, ACVRL1, SQOR, HHIP, ZNF860, ARL2BP, OTUB2, RERG, GCNT1, LINGO2, SLITRK6, TMEM33, GFI1, CMPK2, HEPH, THBS1, ADRB1, TNS3, PARD3B, TCAF1, CCNJL, PHC2, COL8A1, TNFRSF11B, BRME1, TAPT1, PP2D1, HOXC5, COLEC12, TMTC2, BTC, LY6K, CBFB, A2M, ADD3, GPRC5B, MSMO1, ZMAT4, SLC44A2, MYOT, CHST9, DDAH1, TRIP13, ZNF618, LYPD6, CARHSP1, PCDHB16, CNTN4, FAM199X, C5orf46, MMP8, TCN1, KCNN3, PRR16, CLCN3, C2orf72, SLC5A3, ROR1, DGKK, PODXL, F3, RPS6KA3, PLXNB3, SLC2A4, TERF1, DPY19L1, EDNRA, IL17RB, ABCB4, ABHD6, TRHDE, SLC16A7, NEGR1, PCDHB8, DMC1, ZSWIM3, ABAT, SMAD9, CRYM, SLC38A4, MITF, CDH7, RPS6KA5, TRIL, ANKLE1, ZFAND6, NTRK2, GRIN2B, ANXA8, SORBS2, ACTR10, TXNRD1, CST6, PAQR3, NEMP1, VWA5B2, FAM3C, LDLRAD3, TRAF3IP3, REEP1, TMEM200C, DCLRE1A, SLC35F6, OTULINL, DNAJC28, UFL1, PSKH1, C3orf18, FBLIM1, CCR1, RBM47, PRDM1, SSTR2, KPNA1, RAB34, PLAC8, SMOC1, UBAC2, HIVEP2, POGLUT3, HLTF, CHST8, FEZF2, S1PR1, PLAT, TMEM123, NFIB, SLC35G1, ZNF114, HAPLN2, GALT, ANGPT1, NEXMIF, IL6ST, HSD17B3, MAML2, CNIH1, TMPRSS3, KRAS, SDCBP, CSNK1G2, ARL6IP6, SLC26A2, PLXNA4, FBLN7, KLHDC7B, FEZ2, LAMA3, GAS1, SLC39A10, LYSMD3, CCL28, ELMOD1, FMNL2, ST6GAL1, E2F2, SOX6, ST3GAL3, SNURF, ADGRG2, CEP41, NEDD9, RCAN2, PRSS33, CADPS2, RNF166, GSG1L, IL7R, ZIC3, ZSCAN1, PCSK4, BOC, TMEM178B, SLC1A1, FAR1, PDE11A, GPD1L, FSBP, UNC5C, ZNF28, FBXL8, BMX, PLA2G7, CLIC5, MIMS2, ARHGEF4, TWF1, GYG1, LAT2, ADGRL3, SARAF, ARHGAP24, ANXA2, DCC, MOCS2, PLD5, RHOJ, ZCCHC24, MBNL2, EDEM3, PIWIL1, FLRT3, SLC7A2, AGTRAP, RGP1, MST1R

Column: 12859_2018_2292_MOESM3_ESM.xlsx-has-miR1_knock-in-Input_genes_in_case_study_1_has-miR1_knock-in_experiment
Caption: In these experiments, we used a gene-set of repressed genes as input (Additional file **3**)  Table S2. List of genes differentially expressed used in the case studies. (XLSX 75 kb)
Genes (340): NOTCH2, UST, SHPK, TRIM21, GPR4, SLC35B4, PDCD10, GALNT15, NXT2, ARX, TRIM46, PTMA, PNP, GPD2, UNC119B, PPP2R2B, NLRP1, AP3B2, PSKH1, FBXO33, SLC4A8, G6PD, MEA1, CYP2S1, RPP25, CORO2B, DEF6, GLI1, SYT2, PXYLP1, AP1S1, HMX2, KDM2B, GPR158, PICALM, SLC29A3, SLC25A1, YWHAQ, RARB, KCNIP3, SFRP1, MTX1, GSG1L, STPG1, COL7A1, ARCN1, EBPL, MAPRE2, NRP2, ANXA2, FAM81A, KIF2A, SLC2A10, ADAR, ANP32E, NUDCD2, VAT1L, GJA1, SH3BGRL3, OAT, CAD, FAM151A, PGCKA1, MDFI, SOWAHC, OTUB2, CDC20B, HOXA6, SYNPO2, TMPRSS3, AP3S1, LRRC8B, ATP6V1A, ARPC1A, TPM3, EEIG1, MYCN, CHRM1, MINDY2, TLR4, CDC50A, TPPP, NRG2, RASGRP4, SMARCD2, AURKA, PDE11A, SLC6A4, PCSK4, MIA, WIZ, PTBP1, MAP3K13, NGFR, TWF1, GLB1L, C3orf70, WBP1L, SPRING1, KIAA0825, ARHGAP6, SERP1, BCL3, POM121, GPR137C, OTX1, DRP2, TLCD3A, PAX7, MET, NHERF1, CASS4, SERPINB8, SMARCB1, CNOT6, GOLGA7, GRIN2B, PDE4B, FBXO7, DPYD, TENT5C, DLG4, PPP1R9B, FBXO2, RBM4B, ZNF727, RAB2B, PLCXD3, CST6, SLX9, GIT1, SSTR2, PRR3, KCNK15, GRAP2, CMPK2, OTUD1, KCNT2, TGFB1I1, SIPA1L3, CPOX, CAP1, OSBPL7, EML3, STK36, CNRIP1, HPS4, PBX1, PGM2, SLC44A1, CALM2, MAP4K2, ZNF580, NEXMIF, ZNF488, S100A1, CREM, CYP19A1, PCDHGA8, CXXC5, OASL, FAM91A1, RFWD3, CLDN12, FMNL2, RHOJ, LDB3, TMEM254, HELZ2, RHBDL1, PPFIA2, TNS2, KCNH7, CORO1C, JAK3, CNN3, CNGB1, TREX2, CHST8, CLTC, SPOCD1, SEMA6D, SUSD1, GPR3, RMI2, TAGLN2, CMKLR1, XPO6, PLXNA4, NOTCH3, ZNF385B, TMT1A, RNF40, SLC8A2, BCL11B, ICA1, INPP5F, ALX3, RASSF5, CCSAP, PREX1, MMD, ANGPT4, CHST11, EDNRA, PCDHGC5, MED28, SOX5, EPB41L4B, UNC5C, FBXL8, SNCG, SATB2, TRAF3IP3, SRXN1, HOXC5, AGAP4, POLR2K, RNF112, CCND3, ZNF718, MAL2, ARHGEF18, FGF13, CASP1, ARF3, GAS1, CCDC198, TMSB4X, GSDME, SRSF9, CRK, SEC22B, KCNN3, PEX5L, SIGIRR, MAPK3, KIF6, ZSWIM3, PLEKHB2, H3-3B, SYT1, PPP1R12B, PERM1, RAB11FIP2, PP2D1, PAQR6, CA3, MST1R, TSPAN4, HAND2, AMPH, PDZD7, COL13A1, ANKRD13A, IL22RA1, MMP8, NTRK2, EGFR, PCDH7, THBS1, GNPDA2, HAPLN2, RFLNB, CDH4, ADRB1, NATD1, NDRG3, FOXP2, ARF4, PEMT, KLK13, TRANK1, DOCK4, IFT52, POM121C, CRIP2, TMEM200C, ZNF365, RBBP9, AP3D1, RBM47, TNKS2, PGD, NELFCD, LASP1, HRH2, DLG2, ANKRD24, FPGT, PTPRS, BLCAP, CFAP57, SYT5, TMC8, CCDC180, S100A5, ARHGAP22, HHIPL1, STAC2, RAB43, ST8SIA1, HNMT, MAPT, GALNT9, TIMP3, PCDH17, BRME1, ADPGK, PDK3, HACD3, RNF138, PLEKHG2, UBE2J1, CHSY1, CSRP1, GLCE, MEOX1, BRINP2, FLRT3, CAPN5, SLC10A7, KRTAP2-3, KBTBD3, CDH7, POGK, FBLIM1, IL4I1, SH3PXD2B, MPP2, PRSS33, PCDHB13, PSMG1, ARMC12, FEZF2, ONECUT1, FAIM, ZCCHC24, CD96, CLIC5
